Paper: PMC9088131 (part 1 of 4)
Source: Rummagene, which extracts columns of genes from supplementary tables. Genes are given as human symbols even where the study used another organism, and not in the table's order.

Column: 13073_2022_1051_MOESM7_ESM.xlsx-T_cell_Tumor_vs_Dura-gene
Caption: [59], as well as cell motility genes SUSD3 and FGD3 [60, 61] (Additional file **7**)  Additional file 7: Dura and tumor immune cell DEGs
Genes (2354): NOP58, PCIF1, IRF1, RPP21, UBC, NFKB1, ERVK3-1, H2BC18, CCDC82, AGGF1, RASA3, ARL6IP6, CEP350, UBE2L3, SORL1, RBBP4, COX14, CD63, SMARCB1, AQP3, BIN2, ATP5PD, GHITM, HCLS1, STARD7, IER2, SLC25A39, TSPO, VPS36, CD53, SPATA13, CHLSN, APH1A, OGFR, PSMA6, FMNL1, C18orf32, SH2D2A, CCDC25, FMC1, GINM1, TRA2B, MRPS11, SDHAF2, RASGRP1, RNF149, RALY, RHOF, RPL13, SESN3, ACAT2, VPS51, SLA, TAF1D, BAZ1A, UQCR10, GPS1, MRPL54, FKBP1A, HOPX, TPP1, CD151, SSRP1, RALGAPA1, VBP1, PTPN22, PSME1, MPG, CNST, NAE1, NBDY, SCOC, MYG1, NDUFV1, BLCAP, EIF1AX, EFCAB14, USP8, ZNF267, CUTC, POLR2A, TANK, ACP1, GIMAP6, ECH1, PTP4A2, RPS7, ITM2A, ZRSR2, GOLGA7, CDK17, KIF21B, IL2RG, FGFR1OP2, SECISBP2, EXOSC8, MTERF4, JPT1, ITGA4, HMGB2, LSM5, SMCHD1, LAGE3, POP7, TGS1, CHD3, CCDC124, C9orf78, SERINC3, HMGN3, H1-3, ANP32B, TMEM59, BCAP31, SRSF5, DDT, CAPZA2, RPL27A, SNX3, DDX27, GNPAT, AIP, RNF138, CYBA, POLR1D, JTB, DNPEP, CYB5R3, RAB5C, REST, NCBP2, TBCC, ZNF91, COXFA4, SPOP, METAP2, RAC1, NAA38, HDAC3, HLA-A, POLR2L, LSR, MPC1, CSKMT, PARP1, CCDC90B, ZNF24, MTDH, ZDHHC12, ITGB1BP1, THRAP3, SLC7A5, CEMIP2, DEDD2, TMEM134, ZNF644, JAK1, CD59, ZNF292, SNW1, MYL12B, PNPLA2, PSMD9, CUEDC2, HTATIP2, APEX1, SLIRP, SAT1, PPIH, PTPN4, SUPT20H, NMRK1, HERC2, ARFGAP3, USP34, FYB1, SECISBP2L, SNRNP70, LYPLA1, CALR, TMEM243, SNRPC, MTRFR, TWF2, NENF, ARPC5, CIB1, STAT3, MRPL4, SF3B4, SFXN1, TSPYL2, BUB3, EMC7, HSPA9, TUBA1B, TRMT112, GPS2, LGALS3, TADA3, RNASEH2B, PTP4A1, EFHD2, HNRNPC, C1orf52, KMT2A, PPM1K, ERICH1, TSEN15, RPL7L1, HMGB1, CCPG1, RNPS1, CD2, EIF4G2, YIPF3, MITD1, EEF1A1, YBX1, DCK, CISD2, IL10RA, SLC38A2, ARHGEF1, MRPS16, SARAF, ZNF32, DCTN3, P2RY8, GTF2H5, MRPS5, MAPK1, TIPARP, EIF1, COPB2, NUP98, NKTR, SAR1A, COA5, DUSP12, CCDC174, HSPA6, NR4A2, DNAJB9, COA6, ADH5, BHLHE40, PSMD7, PELI1, ABRACL, DPP7, CHMP4A, EMC10, RCN2, MAD1L1, AP2S1, ELOVL5, PLP2, USB1, GRK2, CCT7, ADK, CDK4, UBQLN1, SMIM12, CTSB, CCT6A, RAB8A, DARS1, RPL8, STK17A, APBB1IP, NSMCE3, ESYT1, MRPL34, LCMT1, IGFLR1, ARRDC2, H2AC6, MRPS25, REX1BD, CARD19, CHST12, CARD16, ATP5PB, RNF167, EDEM3, PRDX1, CRYBG1, OCIAD1, TECR, SLC66A3, PDIA3, SUGT1, IAH1, RPS23, DDX18, TRAT1, CCNDBP1, VASP, EIF4A1, RNF145, GBP5, DNAJB14, SH3GLB1, SELL, RTN4, CHMP3, SFPQ, CCL4L2, THOC3, MT-ND2, JUND, SELENOK, AASDHPPT, ITGAE, G3BP1, VPS13A, URM1, RPL35, CREM, CFAP298, ITM2C, PHLDA1, PSME2, RORA, NAA20, PBX4, MGST3, KCNAB2, CLTA, CFAP36, TSR2, STUB1, RPL35A, HIGD1A, PDIA4, RBL2, COMT, PET100, DSTN, ARCN1, DDOST, SYTL2, DUSP5, ZNF106, ARF5, RB1CC1, FLOT1, UQCRFS1, AK3, HMGN1, DERL2, EXOG, STARD3, NUDT4, BORCS5, PSMD2, MRPL9, PHF14, UBL5, SUMO2, ST13, BANF1, C1orf21, AP1M1, RPA3, SNRNP40, MT-CO3, SETX, TPM3, TSTD1, CNPY3, IMPDH2, COPS5, CDK2AP2, ELP5, CCT5, PDE4D, ASXL2, OTUB1, PPP1R15A, UHMK1, NDUFB6, CALM1, LONP2, OLA1, ITM2B, WNK1, KRTCAP2, VMA22, NGRN, NCBP2AS2, TMED2, CD3G, IFRD1, LGALS8, DNAJC3, TMED10, TRIR, CDK11B, POLE4, LSM6, RBCK1, LPXN, PIH1D1, RIC8A, LSM4, SRP9, IKZF3, UBXN2A, GNB2, CSNK1A1, VPS37B, RHOB, ANTKMT, COTL1, PRKACB, MALSU1, NDUFB7, DNAJC19, KPNA2, LAMP1, RAD23A, RAB1A, RPL3, PPP2R1A, UFC1, SAP30BP, GOPC, CCR7, TTC14, SLC25A36, ELOC, TRAPPC3, AREG, NCK1, MKRN1, LNPEP, ATP5F1D, SCAMP3, IKZF1, ATG3, CEBPD, NAPA, POMP, RBIS, TAF12, CALM2, ALKBH7, CXCL8, TGIF1, SLA2, STK25, FLOT2, ASH1L, MBD4, GNG5, UBE2K, GSTP1, EIF5, ARPC4, USP47, EPRS1, PLEC, RBM17, PSMA7, DOCK8, PJA2, PSMA5, IK, ANXA7, FIBP, MRPL11, ELF2, PQBP1, IRF3, PPCS, TMUB1, WSB1, CCNL2, MRPL52, RGS1, RHOH, POLR2J, ACAP2, PTPN7, SPG21, CIAO2A, C19orf25, ATRX, DENND2D, STK4, PCNP, ORAI1, NCOR1, PSMA3, ADAM10, ELOB, PTGER4, IER3IP1, GOLGB1, SREK1IP1, AKAP13, POLR3GL, H4C3, ACTR1B, RBBP6, PA2G4, KCTD20, SELENOW, PSMB2, RASSF7, ATP1B3, SRI, WBP1, RNF181, CTDSP1, AP1S2, PDCD5, CEBPZOS, UBE2G1, NFATC3, RALBP1, SELENOF, R3HDM4, TUBB, SRSF8, PHF1, CNIH4, GIT2, STRAP, ARGLU1, YWHAZ, POLR3K, PDCD2, C1QBP, DOK2, RRP7A, NCF1, THAP4, MESD, TRAPPC4, PRELID3B, SRP72, CDKN1A, ATRAID, ATM, PPTC7, YY1, SCNM1, YJU2B, LY6E, TAF10, SRP14, GNA13, PPM1G, TBCA, N4BP2L2, MDH1, DENR, PSMD6, CD46, TXNDC15, RPUSD3, COA3, PCSK7, TRADD, DUT, NDUFB10, ID2, WASF2, RAB2A, PCM1, SBDS, TMEM50B, OVCA2, MPZL3, RPL17, TMBIM6, CD2BP2, F2R, STK10, TFAM, PRKDC, RPS8, BBC3, CHMP2A, DDX42, MAX, STX5, MTHFD2, ADSS2, MGAT1, EEF1D, HNRNPH1, CAPN2, ZFR, TOMM7, CHRAC1, RAB5IF, GLO1, SNX1, LY9, ARID5A, CZIB, EAPP, CCNQ, TRPT1, PURA, BRK1, EIF2AK1, ZEB1, MRPS24, DNAJC8, RBM8A, DRAP1, P4HB, ARFRP1, CORO1B, PPP1R11, ORMDL1, ARRDC1, RPS28, ARL5A, EIF3E, BORCS7, ZNF585A, PIGC, TMEM14C, LBH, ADRM1, AAMP, EEIG1, ILK, PUF60, BTG1, ZNF148, SLC25A5, GADD45B, YIPF4, LAT, PDCL3, BAD, RAB8B, EIF3J, IPCEF1, CD58, RPL22L1, INPP5D, SMARCC2, SLTM, ETNK1, FKBP2, ANAPC11, CAMK4, LARS1, TRIM27, VIM, ZEB2, GLOD4, HCST, MRPS18C, ATP6V1F, LRP10, ITSN2, HECTD1, ISCA2, MRPL38, ACAA1, ZNF638, ATP5MJ, SYNCRIP, NUBP2, TOP1, GCC2, RPL14, SMIM7, RNF126, MOSPD3, SH3BGRL, NFKBIA, CHMP4B, STX10, GIMAP2, API5, RASSF5, LAPTM4A, TIMCC, PSMF1, MTCH1, EIF4G1, UBE2G2, RBMS1, DYNLL1, ATP6AP2, HLA-E, TCF7, CBX3, S100A11, SDHB, CTDSP2, CD3E, RPS6KA3, DBI, CD7, CCDC91, CIAO2B, GIMAP7, TMX1, ING4, POP5, MRPS33, HSP90B1, CD320, CEBPB, DDRGK1, RNH1, SFT2D1, MSL3, HNRNPL, GFUS, UBE2B, PPP1R16B, SNAPC5, ZNF600, ZSWIM7, UBE2V2, PPP4R2, APRT, RBM23, NLRP1, HPS1, NCOA4, PFDN4, POLR2B, SMARCA2, TMCO1, PSMC3, ELF1, VHL, MICOS13, MED15, CIRSR, TMED5, ALOX5AP, NEDD8, CPSF6, ERP44, DPF2, LAMTOR5, TASOR, RGS14, RAB6A, ARHGDIA, ABT1, WDR33, MICU2, NSD1, PHF5A, PSMB8, BRD4, CCT2, UTRN, NPC2, DHRS7, EVI2B, TMEM147, UBE2J2, TMEM258, RPS6, RAB9A, RPL39, PTDSS1, CSTB, ANXA6, CALCOCO1, CANX, IRAK4, HINT1, ARL6IP5, RAD23B, DCAF7, DNM2, STK17B, PSIP1, KLF13, FGD3, NDUFA8, LMAN2, ANAPC16, GZMA, TMEM256, UFD1, RMND5A, THAP7, TRAM1, RAP1B, DAP3, MZT1, PNP, DCXR, MAP7D1, DCTN2, RPL34, NAXE, NUCB2, GPBP1L1, MANF, ZKSCAN1, MBNL1, ZNF862, CMC2, SGTB, TAF11, ANAPC13, EIF5B, SHFL, MEAF6, NDUFA5, NDUFA2, VPS35, PMAIP1, TMEM126B, ATP6V0D1, RFTN1, NDUFB2, GSDMD, PER1, USF2, CTR9, SELENOT, METTL23, KLF2, AHNAK, PNKD, MRPL28, BAX, SLC44A2, RPS13, PPP1R12A, CLIC3, RPS12, SMARCE1, BLOC1S1, PPP4C, SEC13, PHYKPL, TMEM204, U2SURP, ZNF331, ENO1, MRPL32, DGCR6L, SRPK2, OGA, RTF2, ELOVL1, LSM1, FAM177A1, EMC4, HNRNPUL1, S100A10, SYNE1, MEA1, POLR2G, ZCCHC17, PSMB3, ZMAT2, GOLGA4, FAM174C, GRPEL1, KLRD1, CDC26, CD69, PUM2, EIF4A2, PRNP, BIN1, FPGS, TENT5C, C6orf89, SMIM14, SMAP1, H3-3B, PLAAT3, PSMB4, AKR1A1, SRSF10, PMM1, UBL4A, MORF4L1, RAB10, SUMO3, GZMB, COX7B, RPL18A, ERGIC2, BRD2, NAA50, FLYWCH2, C11orf98, ZNF207, ZNF524, CNOT7, DCTN1, LIMD2, LZIC, CDK12, ERCC5, MYL12A, POLR2F, SHARPIN, NDUFS7, WDR74, MACROH2A1, PYURF, AATF, ATP6V1G1, APPL1, DNAJB6, ALDOA, PLEKHJ1, SASH3, DHX29, RPL15, SNRPF, H2AC19, ERH, GABARAPL2, ZC3H13, ZNFX1, TBPL1, MAGED2, CDKN1B, H2AJ, MTCH2, PSMA1, SDHC, TMX4, M6PR, ATP6V0E1, XRCC6, CD99, CLNS1A, SH2D1A, ACTR2, SELENOH, ARL16, RPS27, MAN1A2, TKT, FAAP20, RDH11, ZAP70, IRF2, VDAC2, CHTOP, BTN3A1, ATG12, HMGN4, PDIA6, SURF2, CEP95, OAZ1, IL32, ARHGDIB, SYTL1, RBM3, ARHGAP45, VPS4A, RPL22, ATP5MF, SAMHD1, TRIM44, ANAPC5, TOB1, UQCC2, ABCF1, MDH2, LSM2, CHMP2B, SEC22C, PFDN5, SPCS3, MRPL51, COX16, PSMB9, HDDC2, LYST, LAMTOR1, GMCL1, ATP6V0E2, LUC7L2, ICE1, TMEM203, OSER1, WDR82, RBM25, IDH3B, COA4, MYH9, RPS2, USP22, PPP3CC, TOMM22, MPHOSPH8, SSU72, BBX, MT2A, ISG15, TPRKB, BLOC1S2, PITHD1, ATP5MC1, NUDT22, NLRC3, CHD4, ATXN10, RSRC2, NDUFS3, CRTAP, CYB5B, DDIT4, MRPL43, RPS15A, TIMM17B, GNPTG, CCDC88C, GNLY, PSMG2, PRRC2B, METTL5, ARPP19, MRPS15, RPS6KB2, BRMS1, MT-CO1, PIN4, STMN1, SUSD3, KDELR2, ANXA2R, NELFE, PPWD1, U2AF2, PIN1, NDFIP1, FLII, SNRPG, SF3B1, TEX264, PLEKHA2, TAF15, NBR1, NDE1, FRYL, NIFK, SDR39U1, TMEM14B, PLEKHA1, UQCRC2, ARIH2, JAGN1, TC2N, MT-ND1, PPID, ANXA11, TAP1, SERP1, C12orf75, TARS3, SELENOS, CENPC, TPST2, B4GALT1, APIP, BAG1, SYTL3, RRP1B, CD28, HSPA1A, YWHAB, SAP18, RSBN1L, CHD2, ZNF22, SLC25A11, PPT1, C6orf62, NOB1, PIK3R1, PDCD7, GIMAP4, GTF2A2, MAD2L2, FIP1L1, KLHDC3, PSENEN, WHRN, SHKBP1, SUPT16H, CCL5, NOL7, NDUFB3, NRBF2, CITED2, TXN2, SETD5, NHERF1, CCM2, NFKBIZ, STYX, TIMP1, PRDX2, TGFB1, CDC40, ATG16L1, NECAP1, NDUFAF4, MAP2K3, GALM, AKR7A2, DCAF11, CCS, TMA7, PDE4B, CAST, ATG2A, GPR108, UBE2D3, ELL2, WIPI2, MYO1F, WHAMM, XBP1, VEZF1, MRPL36, VDAC3, MIS18BP1, RABGGTB, KLF3, NXT1, TRAPPC6A, RTRAF, B2M, RPL30, RPL5, BTG3, TLE4, FAU, SPCS2, TRMT10C, ZBED11, MTHFS, TAOK3, TMED9, GPAA1, ARMCX3, DDX21, TMEM50A, XPC, MAPK6, RER1, PNRC1, COPE, MKKS, PRMT1, BTG2, SDAD1, HSPA4, TRA2A, C1D, RILPL2, MOB1A, NDUFC1, RHEB, PPP1R2, GET3, POLR2K, CHCHD5, SF1, PFN1, LTB, CDC42SE1, C11orf58, ATP6V0B, RPS3A, SAFB, MYBL1, TCP1, RIPK2, CASP8, SRPRA, EVL, MT1X, RALA, KLHDC2, CDC73, SSR4, PDCD10, RBKS, ADD1, HNRNPF, NARF, JMJD6, OS9, WDR1, MOB3A, ADISSP, RPS9, CMSS1, HSBP1, KXD1, STOML2, IVNS1ABP, WBP2, FDPS, INTS11, RPL26, WIPF1, ZRANB2, SIGIRR, NDUFAF8, SET, TIGIT, UBE2I, COX19, NIPBL, HPCAL1, XRN2, PHB1, HCFC1R1, CWC15, LASP1, TINF2, CAPZB, IL2RB, POLR2I, ZNF302, MRPL20, PLAAT4, CPNE1, SURF1, KLF6, RICTOR, MT-ND4L, PRF1, ACAP1, TMEM35B, RPL19, E2F4, PSMA4, TGFBR3, SVIP, RPL4, SSBP1, DNAJC2, TLN1, RBM39, CNOT4, TIMM13, MRPS31, JAML, MCUB, HDHD3, PRPF6, ERGIC3, POLE3, STK38, PRDM1, ARL2BP, CYLD, CARD8, DDX46, ZNF831, PYCARD, PHPT1, ADSL, CKS2, GNAI2, FXYD5, CREBBP, LPIN2, INO80E, RNF34, CDS2, CD8A, GDI1, RAB11B, TMEM219, COX6B1, SSNA1, PPP1R18, DALRD3, TXNDC17, NRDC, SUDS3, AK6, NSRP1, RGS2, SATB1, VPS13C, CDC14A, MRPS6, LRIF1, DBNL, SKP1, RTN3, CHCHD7, S100A4, PDE6D, SHISA5, OSBPL8, HERPUD2, KATNBL1, PAK2, C15orf40, NUTF2, CAMLG, KGD4, DNAJB4, EVI2A, FAM204A, LSM7, CFL1, CPNE3, CUTA, PTPRA, GPRIN3, RBM5, CCND2, PCBP1, SCML4, NINJ1, UBL7, CYC1, MRPL16, DGKA, ARL2, TAX1BP1, SCAF11, VAMP2, UPF3A, RCSD1, REEP5, PPP1R7, EID1, MRFAP1L1, SEC11A, TMEM43, NLRC5, RSF1, ACIN1, RPS3, YWHAQ, SPEN, ACTB, TMEM123, DYNLRB1, RPAIN, COMMD2, MAT2B, DENND10, SSR1, AKAP9, SLBP, ADI1, HNRNPK, EMD, IARS2, ODF2L, NDUFA6, LRPAP1, DGKZ, PHKG2, CLINT1, CYFIP2, HSPA1B, PASK, STAT6, CHMP5, RAMAC, TUSC2, TCF25, NT5C, USP16, TALDO1, SEC61B, CERK, NRBP1, TOR1AIP1, MT-ND6, NEMF, SHOC2, CCNL1, TBC1D10C, SLF1, CD5, MFF, VCF1, MARK3, C12orf57, STOM, PDCD6IP, VPS29, CCNG1, TUT4, BMAL1, PWP1, TXN, VPS28, CHCHD1, RNASEK, S1PR4, MRPL41, HLA-B, RAB4A, MICOS10, PSMC4, TNFAIP8, CD55, LSM10, CLTB, IMP4, NUDT5, PTPRE, DYNLT1, ECHS1, CDIPT, VSIR, CALM3, RNF125, SEC11C, ATP2B4, ANKLE2, HMGN2, FKBP8, SMDT1, ZNF706, PRDX3, WDR54, MFNG, CRIP1, ILF3, MRPL55, PDS5A, YDJC, HM13, RNF114, SUMO1, ZNF655, RETREG2, ARF1, NICOL1, ANKRD12, KLHL28, MSN, HNRNPR, TCEA1, RANGRF, REXO2, NUDT16L1, PSMB10, ASF1A, GLUD1, CSRNP1, TM2D1, CYTH1, PAXX, CYB5A, EIF6, IFI16, TUBB4B, C14orf119, ATP5F1A, REL, CDK5RAP3, SH3BGRL3, MRPL14, CMC1, TTC39C, PHF20, LCK, GON4L, BTF3L4, NBEAL1, PIM3, TRANK1, AOAH, EGLN2, SAMSN1, DYNC1H1, VAMP5, USP1, STX4, PNN, RPL6, GIMAP5, PCED1B, SMAD2, MT-ND5, AMZ2, CHORDC1, DNMT1, FBXO7, MALT1, FXYD7, GOLPH3, UPF2, CSNK2B, NFE2L2, SRP19, MAP3K8, RAB1B, EPB41, DDX39B, USP15, PYHIN1, CMPK1, KDM4C, CSK, PBXIP1, GNPTAB, PIK3CD, MYCBP2, DNPH1, SERPINB1, PDCD4, ATOX1, HNRNPLL, PSTPIP1, CSNK2A1, ANKRD49, ASNSD1, UBE2S, ZNF431, PSMD4, ETFA, CHTF8, GABARAP, ROMO1, AIMP1, CLEC2D, ARPC3, HSPH1, NDUFS2, MMP24OS, TNRC6B, ISCA1, RPS21, SDHD, SDF2, VAMP8, SENP6, HBP1, RPN1, TAPBP, TPM4, CCNT1, HLA-DQA1, RCAN3, TNFRSF14, NDUFB4, RPL24, STT3B, ABTB1, FYRD1, UBE2L6, CEBPZ, MAPRE2, CASP1, USP4, CHD1, RPL12, SEM1, UQCRQ, ZBTB43, IL6ST, ZBTB38, SMIM19, MT-CYB, CDC37, SMIM29, FYN, COX17, TMEM208, COX7A2L, TPGS1, TMED4, ARFGAP2, IMP3, PRMT9, NUB1, DCP2, GIMAP1, SLC38A1, FABP5, CCDC167, LCP2, PLD3, EWSR1, TLE5, CMTM3, ERG28, NSD3, PEBP1, GNG10, RNF213, NUCB1, NSFL1C, UBB, TNIP1, HIKESHI, FAM32A, SP110, DAXX, NGDN, VPS26B, TM9SF2, RNF5, TMEM179B, ICAM2, PDAP1, MRPS7, AGO2, TRAF3IP3, MCL1, EIF4EBP1, SUN2, HSPB1, RNASEH2C, AMD1, POLR2E, NUCKS1, COX20, HAX1, C1orf122, DEK, IDI1, IFI27L2, MMADHC, YTHDF2, PITPNC1, METTL26, KRCC1, EMC6, DDX39A, ACTN4, OSTC, RANBP1, SUPT4H1, OGT, MRPS12, PTGES3, EIF2A, RPL10A, ARF3, MLLT3, ZMYM2, XPA, PSMD8, NDUFA1, COX8A, KLHL24, ATP5ME, IFITM3, SNAPIN, LENG1, ZNG1B, GTF2F1, PFDN1, TOX4, NDUFA10, PRDX5, RHOG, CREB3, TBCB, COPZ1, SRP54, UBE2E3, TXNDC9, NTAN1, CD44, ERAP2, MTFP1, RASA2, POLD4, ARL8B, EMC3, ARHGAP15, C1orf35, MVP, NUDC, INTS10, RPS18, TRAPPC5, DNTTIP2, OXNAD1, DDX17, GMFG, JOSD1, DGUOK, MT-ND3, PHAX, HSPA8, NDUFAF3, DUSP23, NR4A1, SNRPD1, SIT1, TUFM, TXNL4A, RUNX3, ILKAP, CXCR3, KDM5A, JUNB, PSMC5, CAMTA1, NAA16, MRPL18, GTF2I, FTH1, C22orf39, ARHGAP9, SF3A3, IFNGR1, GNL1, PREB, CACYBP, PYM1, TNF, NIBAN1, NDUFAB1, SEC62, C12orf76, TMEM167A, ATP8A1, YARS1, FKBP11, ERLEC1, GNAS, NDUFS8, CCAR1, BIRC3, MED30, PLPBP, USF1, CCNB1IP1, OPTN, CYRIB, RAB5B, NDUFC2, TTC17, BTN3A2, SELPLG, SCAND1, CYBC1, PPIE, RPN2, MRPL3, SDF4, RECQL, CFDP1, NME3, SYNE2, H1-4, RPL28, JUN, MZT2B, ANP32E, MYDGF, HERPUD1, BNIP3L, CMTM7, S100A6, NPM1, TTC1, SIAH2, PPP1CB, GSTK1, MT-CO2, PIP4K2A, TUBGCP2, CBLB, CNTRL, NDUFS6, CCT4, SF3B6, KDSR, TNFRSF1A, INSIG1, TPI1, PSAP, TIA1, ST3GAL1, MGMT, RPL7A, TPGS2, H2AC25, PAGR1, BECN1, RNF168, CWC25, HP1BP3, TCIRG1, NDUFA3, STXBP2, DNAJB1, ITGB1, HADHB, PTGER2, RNF19A, FBXW5, FIS1, TTC3, MRPS2, SF3B2, ZNF511, FBXO9, BIRC6, SLC10A3, RPS29, DNAJC7, ATP5MC3, DEGS1, AP2M1, HACD4, LYPLA2, MXD1, ATF6B, CD247, DHX9, AUP1, NR1D2, GPBP1, ECI2, GZMM, CAND1, TACC1, TIMM8B, PRELID1, PRKCQ, TUBA4A, NIPA2, H3-3A, H1-10, CD27, BCL7B, SUMF2, ATP5MK, MT1F, CRBN, COX5B, TSLIG1, TZMP1, CCDC69, TARS1, POLR1H, NKAP, TIMM10, MAF1, TYROBP, RB1, DUSP2, ATP5F1C, CALHM2, FAM162A, CREB1, MBP, ENY2, MLF2, GZMH, ACTR3, NGLY1, WDR45, FGFBP2, SNRPE, BFAR, TSC22D4, ATF7IP, FERMT3, ATP5PF, CST7, PCMTD1, SLC75A1, RNF10, NR1H2, PERP, BET1L, DPYD, SNRPD3, RPL9, GLIPR2, RAF1, ZFAND6, ACD, MIF4GD, ZBTB25, UQCRC1, BCCIP, YPEL3, SMC1A, HSD17B11, SRSF7, MXI1, WAC, BDP1, PPP1CA, EIF4E2, G3BP2, PHIP, PAG1, HNRNPAB, THOC2, COX6A1, RASAL3, LRRFIP2, PEX16, KIAA1191, PSMB7, PSMB1, PRKAR1A, NUP50, MLX, DAZAP2, RPS15, ODC1, RPL11, SOD2, LIMS1, NDUFA11, NAP1L4, FAM107B, DUSP11, CRY1, MPC2, CHURC1, SNX6, ARLN, CISD3, MRPL22, TMEM230, EIF2S2, NBPF26, KTN1, UBL3, GADD45A, CARHSP1, ROCK1, ARF4, HLA-C, RHBDD2, AKR1B1, PSMG4, CORO1A, LITAF, ITGAL, MYCBP, TGFBR2, STAT5B, CCSER2, SLC2A3, LYRM2, JOSD2, SNF8, ZCRB1, TOMM20, SRGN, DNAJA1, TBC1D5, DAD1, SNRPB2, SLC71A1, NHP2, PTK2B, PDE3B, DUSP4, EXOSC1, FCMR, NFATC2IP, SAT2, ARRB2, RPS19BP1, ARHGAP30, COQ4, SZRD1, MAT2A, SMAP2, HEXA, RPS24, CD52, DIAPH1, RSU1, TNFAIP3, RBBP7, CYTIP, RPL37, SREK1, RPL10, MRPL10, GPSM3, SIRT7, DUSP1, CCDC12, PABPC1, THEM4, NSG1, ANXA5, H1-2, PDCD6, ATP5IF1, SARNP, TMEM106C, RNF166, DNAJC9, SCP2, HLA-DQB1, GADD45GIP1, AKNA, CKLF, TPR, SEC61G, VDAC1, ANKRD37, NCOR2, LBR, OXLD1, ASAH1, MLEC, NMRAL1, GTF3A, LAMTOR4, WAS, LOC102724594, CCL4, ZFAND2B, MTG1, UFM1, SON, WASHC3, MRPS34, GPX4, SMARCC1, NPEPPS, HSPD1, MBNL2, MRPL57, MAZ, RABIF, PPA1, AURKAIP1, IL16, IL17RA, GLRX, GYPC, COPS2, PSMB6, SMIM15, TSEN54, NOP10, RPL36, NCOA7, WDR83OS, ERN1, MT-ATP6, GLTP, MRPL33, HAGH, EEF1B2, ITGB2, RPS17, BCL11B, SP140, LYAR, UBXN11, RPS27L, CLPP, BAZ2A, CLTC, PLEKHF1, YIF1A, AZIN1, HADHA, ESCO1, SNRPB, DEF6, SEC61A1, DHX30, HMG20B, VTI1B, ANXA1, LAMTOR2, TNIP2, SRA1, CENPX, SEPHS2, UPP1, DECR1, WAPL, SPAG9, TMC6, SDHAF1, S1PR1, YIPF5, FXR1, SERF2, SPTAN1, EPN1, GTF3C6, RGS19, ACTR1A, TRPC4AP, SRSF1, TSSC4, HSPE1, AP3S1, COX5A, TXNIP, CD3D, RAB7A, SNX17, CNOT2, USE1, CCNI, NDUFB9, B3GAT3, PGLS, APOBEC3G, BAG3, SMIM10L1, HINT2, MAP4, RPS25, MTIF3, CERS2, RPL32, ZYX, LMF2, ABHD14B, MLLT6, RESF1, ADAR, NDUFA12, HDLBP, ARID5B, NDUFB1, LSM14A, SBNO1, PARP8, RABAC1, OSTF1, UBE3A, BCAS2, RTF1, BAZ1B, XRCC5, OXA1L, DHX15, KLRB1, CCDC28A, MPLKIP, SERTAD1, PRPF40A, RELA, PSMB5, TMBIM4, OCIAD2, ARHGAP25, STMP1, USP36, NUMA1, CFAP97, RABGAP1L, PRRC2A, BPTF, DIP2A, ANXA2, TMEM109, HPRT1, SLFN5, RGCC, HSP90AB1, CCNH, ISCU, TXNDC12, HLA-DRB1, YPEL5, MIEN1, ZFC3H1, BOLA3, SELENOM, HMOX2, BLOC1S4, MYL6, HDAC1, ACYP2, SESN1, ETFB, VPS4B, COPS9, FBXW11, CD8B, P4HA1, CD47, ZC3H6, NOSIP, SERPINB9, UBN1, ZBTB20, RANBP2, TRAPPC2L, CLK4, CLK1, RAP1GDS1, IFT25, CDC50A, GLS, SRRT, YWHAH, NUCLEOLIN, PTTG1, SIVA1, PTBP1, PAIP2, SCAMP2, SS18L2, ITK, UBXN4, SYS1, SPCS1, PHF11, IQGAP2, PARK7, RBX1, LSM3, MT-ATP8, TGOLN2, MARCKSL1, ID3, COPS6, UCP2, PNRC2, PSMD11, RSL24D1, FNBP1, SUCLG1, GABARAPL1, H2AZ2, SYNGR2, HNRNPDL, RPS27A, ZFAND2A, HSF1, FDX1, RAB29, ORMDL2, TAF9, SUPT6H, TLK1, NCKAP1L, UQCR11, GLIPR1, SDF2L1, LSP1, MCRIP1, ATG5, SPG7, NDUFA13, ZC3HAV1, GLG1, RNF13, MAGOH, CTSA, CNPPD1, HSP90AA1, ARL4C, PLSCR3, TXNL1, ZNF428, SC5D, MRPS18B, NUP58, B4GALT3, TAGAP, ZNHIT1, ITPKB, RAB27A, ZNF146, COX7A2, GCHFR, SEMA4D, CDC25B, EMB, GYG1, CNOT1, KANSL1, TMEM160, FLNA, FOS, ARPC2, EMP3, RLF, PRR13, TMEM9B, PPP1R10, DDX3Y, SF3A2, TRAPPC1, RELB, BBLN, MRPS21, SPAG7, MRPS26, TSC22D3, PBDC1, NAA10, PCGF5, CD6, SRPK1, ZBTB44, ARPC1B, DPM3, SPSB3, BSG, RPS4Y1, AFF4, MTLN, DPY30, ELOF1, THYN1, ESD, ARL6IP4, SAMD9, AUTS2, TMEM106B, KRT10, RNF187, RBM6, CAPN7, DDX50, CLEC2B, RPA2, DEXI, ZBTB7A, PRMT2, DNAJC15, PPIB, THOC7, NDUFB5, TMEM141, COX6C, MED4
